Source: Rummagene, which extracts columns of genes from supplementary tables. Genes are given as human symbols even where the study used another organism, and not in the table's order.

Genes (8): GPX4, SOD1, PRDX4, SOD3, SOD2, CYBB, PRDX6, GPX3
Column: OMCL2022-2724324.nxml--Redox_gene

Paper: PMC9098327
